Gene lists read by software from the paper's tables and supplementary files (Rummagene). Names were converted to human gene symbols, whatever the organism studied; row order is not kept.

Genes (11): ABCB1 ABCG2 CXCL8 CYP3A4 CYP3A5 FGF2 FGFR2 FLT4 KDR NR1I2 VEGFA
Column: bjc201564a.nxml--Gene
Caption: 27 SNPs studied were associated with OS at P≤0.05 in the discovery study 1 (**Table 3**)  Association between genetic markers and overall survival in pazopanib-treated patients in discovery study 1CYP3A4CYP3A5NR1I2ABCB1ABCG2VEGFAVEGFR2VEGFR3PDGFRαIL8FGF2FGFR2HIF1α

Paper: PMC4385958
